Paper: PMC12813888
Source: Rummagene, which extracts columns of genes from supplementary tables. Genes are given as human symbols even where the study used another organism, and not in the table's order.

Column: mmc1.docx-1-Gene
Genes (7): CXCL10 MRC1 GAPDH CD86 IL10 MMP3 MMP13
